Paper: PMC6123723 (part 2 of 4)
Gene lists read by software from the paper's tables and supplementary files (Rummagene). Names were converted to human gene symbols, whatever the organism studied; row order is not kept.

Column: 42003_2018_37_MOESM3_ESM.xls-Sheet1-Unnamed_43
Caption: of mitochondrial-regulating gene signatures from 58 pre-defined gene sets containing mitochondrial-associated genes (Supplementary Data **1**)  Supplementary Data 1
Genes (27): ACSF3, ATP5F1A, ATP5F1B, ATP5PB, BAD, BAK1, BNIP3, COQ9, COX15, GFM2, GSK3B, KRCC1, MAPK8, MRPL19, NDUFAB1, NDUFS6, NDUFV1, PARL, POLR2K, PRELID1, QTRT2, SUCLG1, TMEM39B, TOMM20, TOMM20L, TOMM7, TTC19

Column: 42003_2018_37_MOESM3_ESM.xls-Sheet1-Unnamed_44
Caption: of mitochondrial-regulating gene signatures from 58 pre-defined gene sets containing mitochondrial-associated genes (Supplementary Data **1**)  Supplementary Data 1
Genes (26): ALKBH7, ATP5PF, BNIP3, CD93, COA1, CPT1C, FANCC, FH, HARS1, MPC2, NDUFA13, NDUFB1, NDUFB4, NLRX1, PARK7, PINK1, PMAIP1, POLR2L, SDHAF4, TIMM17A, TIMM17B, TIMM23, TOMM20, TOMM22, TOMM7, TP63

Column: 42003_2018_37_MOESM3_ESM.xls-Sheet1-Unnamed_45
Caption: of mitochondrial-regulating gene signatures from 58 pre-defined gene sets containing mitochondrial-associated genes (Supplementary Data **1**)  Supplementary Data 1
Genes (24): ACO2, ATP5IF1, ATP5MC2, BCS1L, COX8A, GDAP1, GPX1, MFF, MRPS15, NDUFAF2, NDUFB10, PIN4, POLRMT, RHOT2, SCO1, SLC1A3, SLC25A10, SLC25A22, TIMM17B, TIMM9, TOMM40, UQCR10, UQCRB, VDAC1

Column: 42003_2018_37_MOESM3_ESM.xls-Sheet1-Unnamed_46
Caption: of mitochondrial-regulating gene signatures from 58 pre-defined gene sets containing mitochondrial-associated genes (Supplementary Data **1**)  Supplementary Data 1
Genes (21): ACAT1, BAK1, CASP1, COA1, COA3, COASY, COQ6, DBT, GATM, GDF5, ISCA1, MRPL41, MRPL44, NDUFA8, NDUFS8, POU2F1, PRKAG2, SERPINB10, THEM4, TIMM10, TMEM11

Column: 42003_2018_37_MOESM3_ESM.xls-Sheet1-Unnamed_47
Caption: of mitochondrial-regulating gene signatures from 58 pre-defined gene sets containing mitochondrial-associated genes (Supplementary Data **1**)  Supplementary Data 1
Genes (22): ADPRS, APOOL, BCL2A1, BID, CHCHD6, CSPG5, CYP2E1, DNLZ, FANCC, HMGCS2, MCUR1, MRPL51, NDUFAF6, NDUFB11, NDUFB8, NGFR, PDE12, RRN3, SDHB, SUCLA2, SUCLG1, TOMM40

Column: 42003_2018_37_MOESM3_ESM.xls-Sheet1-Unnamed_48
Caption: of mitochondrial-regulating gene signatures from 58 pre-defined gene sets containing mitochondrial-associated genes (Supplementary Data **1**)  Supplementary Data 1
Genes (22): ARMCX3, BRF2, CD93, COQ3, COX19, CSPG5, HMGCS2, IMMT, MRPL23, MTX1, NDUFA6, NDUFA7, NDUFAF7, NDUFS2, NDUFS8, PPP2CB, SLC1A3, SRC, TARS2, TOMM20, UQCRC1, YWHAG

Column: 42003_2018_37_MOESM3_ESM.xls-Sheet1-Unnamed_49
Caption: of mitochondrial-regulating gene signatures from 58 pre-defined gene sets containing mitochondrial-associated genes (Supplementary Data **1**)  Supplementary Data 1
Genes (22): ACSM1, BID, CAMK2A, COX4I2, COX8A, DMPK, DUT, H4C15, IARS2, MRPS14, MRPS18C, NDUFA5, NDUFB8, NDUFV3, SDHAF4, SERPINB10, SIVA1, SLC25A1, SLC25A6, SPART, TIMMDC1, TOMM7

Column: 42003_2018_37_MOESM3_ESM.xls-Sheet1-Unnamed_50
Caption: of mitochondrial-regulating gene signatures from 58 pre-defined gene sets containing mitochondrial-associated genes (Supplementary Data **1**)  Supplementary Data 1
Genes (21): AIFM1, ATP5MGL, BAX, BCL2A1, BRCA1, COX8C, FUNDC2, GATC, GDF5, MRPS15, NDUFA2, NDUFA7, NDUFS3, OXA1L, POLR3B, SLC1A3, SLC25A19, SLC25A36, SNCA, TIMM13, TIMM44

Column: 42003_2018_37_MOESM3_ESM.xls-Sheet1-Unnamed_51
Caption: of mitochondrial-regulating gene signatures from 58 pre-defined gene sets containing mitochondrial-associated genes (Supplementary Data **1**)  Supplementary Data 1
Genes (21): CA5B, CHCHD3, CPT2, EARS2, EYA2, HARS2, IDH3A, LRRK2, MAP3K12, MRPL15, MRPS17, NDUFA5, NDUFB4, NDUFB5, PID1, POLR3E, STING1, TIMM21, TIMM50, TOMM7, UQCC3

Column: 42003_2018_37_MOESM3_ESM.xls-Sheet1-Unnamed_52
Caption: of mitochondrial-regulating gene signatures from 58 pre-defined gene sets containing mitochondrial-associated genes (Supplementary Data **1**)  Supplementary Data 1
Genes (22): ACACA, AK2, ATG3, CCK, COX11, DKKL1, GDAP1, LRPPRC, MAPK3, MCU, MRPL52, MRPS33, NDUFB3, NDUFB4, NDUFB6, NDUFB9, SDHAF1, SLC25A1, SLCO1A2, STAT3, TK2, UQCRFS1

Column: 42003_2018_37_MOESM3_ESM.xls-Sheet1-Unnamed_53
Caption: of mitochondrial-regulating gene signatures from 58 pre-defined gene sets containing mitochondrial-associated genes (Supplementary Data **1**)  Supplementary Data 1
Genes (23): ACSM2A, ATP5IF1, BCL2L1, BNIP3L, CHDH, CHST3, COA1, DMAC2L, ETFDH, FPGS, MRPL21, NAXE, NDUFA6, NDUFB7, NDUFV1, PLOD2, PRKN, SIVA1, TFB2M, TIMM10, TMEM11, TOMM70, VDAC1

Column: 42003_2018_37_MOESM3_ESM.xls-Sheet1-Unnamed_54
Caption: of mitochondrial-regulating gene signatures from 58 pre-defined gene sets containing mitochondrial-associated genes (Supplementary Data **1**)  Supplementary Data 1
Genes (20): ATP6V1B1, BOC, CDC42BPB, GRPEL1, MFF, MRPL20, MTX2, NDUFAF2, NDUFB10, NDUFS1, NDUFS3, NDUFV1, NDUFV2, NR2C2, SAMM50, SLC25A33, SURF1, TEFM, TFDP1, TIMM10

Column: 42003_2018_37_MOESM3_ESM.xls-Sheet1-Unnamed_55
Caption: of mitochondrial-regulating gene signatures from 58 pre-defined gene sets containing mitochondrial-associated genes (Supplementary Data **1**)  Supplementary Data 1
Genes (20): ATP5F1C, ATP5MK, CHCHD6, COX7C, HEBP2, IDH3A, IFIT2, L2HGDH, MBD5, MCEE, MRPL34, MRPS18B, NDUFA8, NDUFA9, NDUFS6, PLOD2, SLC25A12, SORD, TIMM17A, UQCRB

Column: 42003_2018_37_MOESM3_ESM.xls-Sheet1-Unnamed_56
Caption: of mitochondrial-regulating gene signatures from 58 pre-defined gene sets containing mitochondrial-associated genes (Supplementary Data **1**)  Supplementary Data 1
Genes (20): ATP5PF, BECN1, COX11, CPT1A, DNAJC15, FOXRED1, JTB, MAP3K12, MCU, MPO, MRPL2, MRPS5, NDUFA7, NDUFAF7, NDUFS8, PDSS2, PMPCB, PPIF, TIMM22, TIMM50

Column: 42003_2018_37_MOESM3_ESM.xls-Sheet1-Unnamed_57
Caption: of mitochondrial-regulating gene signatures from 58 pre-defined gene sets containing mitochondrial-associated genes (Supplementary Data **1**)  Supplementary Data 1
Genes (21): ABCF2, ATP5F1A, ATP5PO, BAX, BCKDHA, BMF, BOC, DHX30, DKKL1, ECI1, GPX4, H3C13, MRPL16, NDUFB11, NDUFB6, NDUFB8, NDUFS1, PMPCB, STAT3, TIMM22, UQCRB

Column: 42003_2018_37_MOESM3_ESM.xls-Sheet1-Unnamed_58
Caption: of mitochondrial-regulating gene signatures from 58 pre-defined gene sets containing mitochondrial-associated genes (Supplementary Data **1**)  Supplementary Data 1
Genes (18): ARL2BP, ATP5PD, AURKAIP1, BECN1, BNIP3L, CHST3, COX7A1, FBXL4, MOAP1, MRPS18A, NDUFA3, NDUFB8, OGDHL, OMA1, PARK7, SOD2, TOMM20, UQCRH

Column: 42003_2018_37_MOESM3_ESM.xls-Sheet1-Unnamed_59
Caption: of mitochondrial-regulating gene signatures from 58 pre-defined gene sets containing mitochondrial-associated genes (Supplementary Data **1**)  Supplementary Data 1
Genes (18): ATP5F1D, ATP5F1E, ATP6AP1, COX8C, EXOG, HIGD2A, MBD5, MRS2, NDUFA11, NME4, PARK7, POLR3D, SMDT1, TIMM17B, TOMM7, TOMM70, TP63, YARS2

Column: 42003_2018_37_MOESM3_ESM.xls-Sheet1-Unnamed_60
Caption: of mitochondrial-regulating gene signatures from 58 pre-defined gene sets containing mitochondrial-associated genes (Supplementary Data **1**)  Supplementary Data 1
Genes (16): APOO, ATF2, ATP5F1A, ATP5ME, ATP5PO, COQ10A, GCDH, NDUFC1, NIPSNAP1, NR2C2, PNPT1, PTRH1, SLC25A36, SLCO1A2, SNAPC1, TIMM9

Column: 42003_2018_37_MOESM3_ESM.xls-Sheet1-Unnamed_61
Caption: of mitochondrial-regulating gene signatures from 58 pre-defined gene sets containing mitochondrial-associated genes (Supplementary Data **1**)  Supplementary Data 1
Genes (16): ACTRT1, ATP1B1, CPT1B, ECHS1, GRAMD4, KGD4, MRPL24, MRPS9, MUL1, NDUFA8, NUBPL, SHMT2, SNAPC2, TOMM7, UQCRC1, YWHAB

Column: 42003_2018_37_MOESM3_ESM.xls-Sheet1-Unnamed_62
Caption: of mitochondrial-regulating gene signatures from 58 pre-defined gene sets containing mitochondrial-associated genes (Supplementary Data **1**)  Supplementary Data 1
Genes (16): COX4I2, DNAJC19, GABRA5, HCAR1, LETM1, LETMD1, MRPS12, NDUFA7, NUDT9, PISD, RHBDL2, SLC16A3, SNAPC3, STAR, UQCC2, UQCC3

Column: 42003_2018_37_MOESM3_ESM.xls-Sheet1-Unnamed_63
Caption: of mitochondrial-regulating gene signatures from 58 pre-defined gene sets containing mitochondrial-associated genes (Supplementary Data **1**)  Supplementary Data 1
Genes (16): AIFM3, ATG4D, ATP5F1D, CIMAP2, COX14, COX6A1, FANCF, GSK3A, MRPL18, MTRF1L, NDUFA11, PDK2, PRPF6, SLC25A33, SNAPC4, SNRPB

Column: 42003_2018_37_MOESM3_ESM.xls-Sheet1-Unnamed_64
Caption: of mitochondrial-regulating gene signatures from 58 pre-defined gene sets containing mitochondrial-associated genes (Supplementary Data **1**)  Supplementary Data 1
Genes (16): ATP5PO, COX15, DARS2, E2F1, MCAT, MTERF4, NDUFB11, NDUFB4, NDUFC1, OAT, PDP2, SLC8B1, SMURF1, SNRPB, SSB, TP53AIP1

Column: 42003_2018_37_MOESM3_ESM.xls-Sheet1-Unnamed_65
Caption: of mitochondrial-regulating gene signatures from 58 pre-defined gene sets containing mitochondrial-associated genes (Supplementary Data **1**)  Supplementary Data 1
Genes (16): AFG3L2, DNA2, DNAJC19, DNASE2, EYA2, FANCF, MRPL51, MRPL58, MRPS18A, NDUFA3, NDUFB10, NDUFV3, SLC25A15, SLC9A5, SMURF1, TBP

Column: 42003_2018_37_MOESM3_ESM.xls-Sheet1-Unnamed_66
Caption: of mitochondrial-regulating gene signatures from 58 pre-defined gene sets containing mitochondrial-associated genes (Supplementary Data **1**)  Supplementary Data 1
Genes (16): ACADM, ACTRT1, COX5A, EARS2, GSK3A, HADHA, MCUB, MRPL9, MYOM1, NDUFA10, NDUFB9, PCCB, PDK4, TFAM, THEM4, UQCRC1

Column: 42003_2018_37_MOESM3_ESM.xls-Sheet1-Unnamed_67
Caption: of mitochondrial-regulating gene signatures from 58 pre-defined gene sets containing mitochondrial-associated genes (Supplementary Data **1**)  Supplementary Data 1
Genes (16): BCL2L1, COASY, COX4I2, COX6A1, ETFA, H2AC19, HCAR1, MOAP1, MRPL47, NDUFB3, NDUFC2, PCCB, PINK1, RBIS, TOMM6, UQCC1

Column: 42003_2018_37_MOESM3_ESM.xls-Sheet1-Unnamed_68
Caption: of mitochondrial-regulating gene signatures from 58 pre-defined gene sets containing mitochondrial-associated genes (Supplementary Data **1**)  Supplementary Data 1
Genes (14): ATP5F1E, COX5A, COX8C, GZMB, HIGD2A, KRT15, MRPS5, NDUFB6, NDUFS3, NDUFS7, RSAD2, SLC25A38, SUCLG1, TOMM5

Column: 42003_2018_37_MOESM3_ESM.xls-Sheet1-Unnamed_69
Caption: of mitochondrial-regulating gene signatures from 58 pre-defined gene sets containing mitochondrial-associated genes (Supplementary Data **1**)  Supplementary Data 1
Genes (15): ATP1B1, COX7A2, CPT2, CYP27A1, FIS1, GSK3B, MRPL46, MRPS14, NDUFA9, NDUFB6, NDUFC1, NDUFS6, NDUFS7, RBIS, UBTF

Column: 42003_2018_37_MOESM3_ESM.xls-Sheet1-Unnamed_70
Caption: of mitochondrial-regulating gene signatures from 58 pre-defined gene sets containing mitochondrial-associated genes (Supplementary Data **1**)  Supplementary Data 1
Genes (15): AFG3L2, BCKDHB, CHCHD1, DBT, ETNPPL, FOXRED1, GABRA5, GLUD1, HADHA, MCU, MYOM1, NDUFB3, NNT, PGAM5, ZNF143

Column: 42003_2018_37_MOESM3_ESM.xls-Sheet1-Unnamed_71
Caption: of mitochondrial-regulating gene signatures from 58 pre-defined gene sets containing mitochondrial-associated genes (Supplementary Data **1**)  Supplementary Data 1
Genes (16): CAPS, CD40, CHCHD3, DYNLL2, GSR, IDH3B, MAP1A, MCCC2, MICU1, MRPS6, MTERF1, NDUFB5, PDK1, RDH13, SLC25A37, TIMM10

Column: 42003_2018_37_MOESM3_ESM.xls-Sheet1-Unnamed_72
Caption: of mitochondrial-regulating gene signatures from 58 pre-defined gene sets containing mitochondrial-associated genes (Supplementary Data **1**)  Supplementary Data 1
Genes (16): ATP5IF1, BCL2L1, CCAR2, GOT2, H4C9, KIFBP, LARS2, MTG2, NDUFA2, NME1, PRKN, SDHD, SLC25A5, SLC8B1, SMDT1, TARS2

Column: 42003_2018_37_MOESM3_ESM.xls-Sheet1-Unnamed_73
Caption: of mitochondrial-regulating gene signatures from 58 pre-defined gene sets containing mitochondrial-associated genes (Supplementary Data **1**)  Supplementary Data 1
Genes (16): ACADS, ALDH2, COX6C, CRNKL1, H2AC14, HSPA1A, LARP1B, MRPL32, MRPL41, MRPL55, NDUFS1, NDUFS7, SLC25A33, SLC35F6, STAR, TIMM9

Column: 42003_2018_37_MOESM3_ESM.xls-Sheet1-Unnamed_74
Caption: of mitochondrial-regulating gene signatures from 58 pre-defined gene sets containing mitochondrial-associated genes (Supplementary Data **1**)  Supplementary Data 1
Genes (16): ALDH4A1, APOO, CAPS, CYB5B, CYC1, H2AC6, LETM1, MCU, MRPL1, NAIF1, NDUFAF4, SLC1A4, TIMM10, TIMM22, TOMM6, TXN2

Column: 42003_2018_37_MOESM3_ESM.xls-Sheet1-Unnamed_75
Caption: of mitochondrial-regulating gene signatures from 58 pre-defined gene sets containing mitochondrial-associated genes (Supplementary Data **1**)  Supplementary Data 1
Genes (16): ATP5ME, BMF, CRNKL1, H2AC4, MCU, MCUB, MRPL22, MRPL33, MRPS22, NDUFS7, PARS2, SLC1A4, SMDT1, SUCLA2, UCP1, VRK2

Column: 42003_2018_37_MOESM3_ESM.xls-Sheet1-Unnamed_76
Caption: of mitochondrial-regulating gene signatures from 58 pre-defined gene sets containing mitochondrial-associated genes (Supplementary Data **1**)  Supplementary Data 1
Genes (16): ATP5IF1, ATP5PD, BAK1, DLAT, ECHS1, H2AC18, LGALS3, MOAP1, MRPL35, MRPS23, MTX2, NDUFA10, NDUFS1, OPA1, PRKN, TIMM9

Column: 42003_2018_37_MOESM3_ESM.xls-Sheet1-Unnamed_77
Caption: of mitochondrial-regulating gene signatures from 58 pre-defined gene sets containing mitochondrial-associated genes (Supplementary Data **1**)  Supplementary Data 1
Genes (16): ATP5PO, AUH, CRYZ, GADD45GIP1, GCK, H2AC20, LARP1B, MAP1A, NDUFA6, NDUFB9, NDUFS6, PRNP, SLC25A13, TIMM21, VDAC1, YWHAZ

Column: 42003_2018_37_MOESM3_ESM.xls-Sheet1-Unnamed_78
Caption: of mitochondrial-regulating gene signatures from 58 pre-defined gene sets containing mitochondrial-associated genes (Supplementary Data **1**)  Supplementary Data 1
Genes (14): ACAT1, ATP5F1D, ATP5MC3, ATP5PO, ATP6V1G1, CRLS1, GATB, MRPL28, MYH11, MYLK, NDUFV3, RTL10, SUCLG1, TMEM102

Column: 42003_2018_37_MOESM3_ESM.xls-Sheet1-Unnamed_79
Caption: of mitochondrial-regulating gene signatures from 58 pre-defined gene sets containing mitochondrial-associated genes (Supplementary Data **1**)  Supplementary Data 1
Genes (14): BCKDHA, C5, D2HGDH, DMAC2L, FAM13B, H2BC13, MRPS26, MRPS35, MTCH2, NDUFS2, NDUFS3, NDUFV2, UQCC3, VDAC3

Column: 42003_2018_37_MOESM3_ESM.xls-Sheet1-Unnamed_80
Caption: of mitochondrial-regulating gene signatures from 58 pre-defined gene sets containing mitochondrial-associated genes (Supplementary Data **1**)  Supplementary Data 1
Genes (15): ATP5PO, BRI3BP, C5, COQ6, COX6B1, H2BC15, MRPS17, MTHFD2L, PPIF, RTL10, SUPV3L1, TERT, TMEM39A, TSPO, UQCRFS1

Column: 42003_2018_37_MOESM3_ESM.xls-Sheet1-Unnamed_81
Caption: of mitochondrial-regulating gene signatures from 58 pre-defined gene sets containing mitochondrial-associated genes (Supplementary Data **1**)  Supplementary Data 1
Genes (15): ATP5PD, CHCHD6, H2BC14, ISCU, LYPLA2, MRPL43, MRPS16, MTIF3, MUL1, MYH11, MYLK, SFN, SLC25A11, TIMM21, UQCC3

Column: 42003_2018_37_MOESM3_ESM.xls-Sheet1-Unnamed_82
Caption: of mitochondrial-regulating gene signatures from 58 pre-defined gene sets containing mitochondrial-associated genes (Supplementary Data **1**)  Supplementary Data 1
Genes (14): ABHD11, ATP5F1D, BAD, COX7A2, COX8C, FAM13B, MRPS11, MRRF, NAIF1, NDUFV3, TFB2M, TMEM126A, TMEM39A, TOMM70

Column: 42003_2018_37_MOESM3_ESM.xls-Sheet1-Unnamed_83
Caption: of mitochondrial-regulating gene signatures from 58 pre-defined gene sets containing mitochondrial-associated genes (Supplementary Data **1**)  Supplementary Data 1
Genes (14): ABCF2, ARMCX3, ATP5MJ, ATP5PF, BLOC1S1, LARS2, MRPL46, MRPL57, PCK2, PINK1, SFRP4, SLC35F6, TP53, TXNIP

Column: 42003_2018_37_MOESM3_ESM.xls-Sheet1-Unnamed_84
Caption: of mitochondrial-regulating gene signatures from 58 pre-defined gene sets containing mitochondrial-associated genes (Supplementary Data **1**)  Supplementary Data 1
Genes (14): ACADL, ATP5F1E, COXFA4, GMIP, H2BC9, MRPL42, MRPL43, MYCBP, NDUFB8, PCCB, SLC35C1, TIMM13, TOMM40L, UQCC3

Column: 42003_2018_37_MOESM3_ESM.xls-Sheet1-Unnamed_85
Caption: of mitochondrial-regulating gene signatures from 58 pre-defined gene sets containing mitochondrial-associated genes (Supplementary Data **1**)  Supplementary Data 1
Genes (14): AMBRA1, BBC3, BPHL, COXFA4, GMIP, LONP1, MDH2, MRPL49, NDUFA10, PHB2, POLR3B, SNCA, TIMM21, TIMM9

Column: 42003_2018_37_MOESM3_ESM.xls-Sheet1-Unnamed_86
Caption: of mitochondrial-regulating gene signatures from 58 pre-defined gene sets containing mitochondrial-associated genes (Supplementary Data **1**)  Supplementary Data 1
Genes (14): BBC3, BLOC1S1, DLD, MRPS28, MRPS33, NAXD, NDUFA10, NDUFA13, NDUFB11, NDUFS7, OXA1L, SFRP4, TOMM34, TYMS

Column: 42003_2018_37_MOESM3_ESM.xls-Sheet1-Unnamed_87
Caption: of mitochondrial-regulating gene signatures from 58 pre-defined gene sets containing mitochondrial-associated genes (Supplementary Data **1**)  Supplementary Data 1
Genes (15): AIFM1, AMBRA1, ATP5F1E, ATP5MF, ATP5PB, CARS2, COQ7, COX4I1, COX6B2, H2BC17, MRPL19, SFN, SLC25A19, SLC35C1, TOMM6

Column: 42003_2018_37_MOESM3_ESM.xls-Sheet1-Unnamed_88
Caption: of mitochondrial-regulating gene signatures from 58 pre-defined gene sets containing mitochondrial-associated genes (Supplementary Data **1**)  Supplementary Data 1
Genes (15): AARS2, ATP5F1B, CASP8, CLN8, COQ2, ECHDC3, H2BC21, LIAS, MCUB, MICU1, MRPS10, NR3C1, RFWD3, SLC25A32, TSPO

Column: 42003_2018_37_MOESM3_ESM.xls-Sheet1-Unnamed_89
Caption: of mitochondrial-regulating gene signatures from 58 pre-defined gene sets containing mitochondrial-associated genes (Supplementary Data **1**)  Supplementary Data 1
Genes (15): APOOL, CNP, COX15, H3C1, MICU1, MRPS16, MRPS25, MSTN, NDUFS3, NDUFS7, NOA1, NOL3, SLC25A15, SLC37A4, SNN

Column: 42003_2018_37_MOESM3_ESM.xls-Sheet1-Unnamed_90
Caption: of mitochondrial-regulating gene signatures from 58 pre-defined gene sets containing mitochondrial-associated genes (Supplementary Data **1**)  Supplementary Data 1
Genes (14): ALDH4A1, ATP6V1E1, BAD, ERBB4, H3C4, MCUB, MRPL10, MRPS16, NDUFA10, NDUFB8, NDUFS2, NDUFS6, OBSCN, TIMM23

Column: 42003_2018_37_MOESM3_ESM.xls-Sheet1-Unnamed_91
Caption: of mitochondrial-regulating gene signatures from 58 pre-defined gene sets containing mitochondrial-associated genes (Supplementary Data **1**)  Supplementary Data 1
Genes (15): CAT, CLPX, H3C3, MIPEP, MRRF, MSTN, NDUFA2, NDUFAF2, NDUFAF5, NOA1, NUDT2, SLC25A13, SLC25A17, TMEM203, TP53BP2

Column: 42003_2018_37_MOESM3_ESM.xls-Sheet1-Unnamed_92
Caption: of mitochondrial-regulating gene signatures from 58 pre-defined gene sets containing mitochondrial-associated genes (Supplementary Data **1**)  Supplementary Data 1
Genes (15): ABCA12, ACAA2, BCS1L, H3C6, HSPD1, MIPEP, MRPL55, MRPS10, MRPS30, NBN, NDUFB3, NDUFS8, SLC37A4, TIMM10, TOMM40L

Column: 42003_2018_37_MOESM3_ESM.xls-Sheet1-Unnamed_93
Caption: of mitochondrial-regulating gene signatures from 58 pre-defined gene sets containing mitochondrial-associated genes (Supplementary Data **1**)  Supplementary Data 1
Genes (15): ACADM, DDX28, H3C11, MRPS33, MRRF, NDUFB11, NDUFB4, NDUFB5, PDHX, RFWD3, SLC9A1, TAMM41, TMEM203, TP53, UNG

Column: 42003_2018_37_MOESM3_ESM.xls-Sheet1-Unnamed_94
Caption: of mitochondrial-regulating gene signatures from 58 pre-defined gene sets containing mitochondrial-associated genes (Supplementary Data **1**)  Supplementary Data 1
Genes (14): ARL2, BCL2, EVA1B, GPD2, H3C8, HPR, IDH3A, IMMT, LDHAL6B, MRPL22, NDUFA7, NDUFB1, NDUFS6, SNCA

Column: 42003_2018_37_MOESM3_ESM.xls-Sheet1-Unnamed_95
Caption: of mitochondrial-regulating gene signatures from 58 pre-defined gene sets containing mitochondrial-associated genes (Supplementary Data **1**)  Supplementary Data 1
Genes (14): ATP5MF, CKMT2, COX4I1, FAM131B, H3C12, HARS2, MFF, MTERF1, SDHAF1, SLC25A37, TIMM22, TIMM9, TREM1, TSFM

Column: 42003_2018_37_MOESM3_ESM.xls-Sheet1-Unnamed_96
Caption: of mitochondrial-regulating gene signatures from 58 pre-defined gene sets containing mitochondrial-associated genes (Supplementary Data **1**)  Supplementary Data 1
Genes (13): AMT, COX5B, ENDOG, H3C10, MRPL38, NDUFB9, NDUFS3, NDUFS4, PPIF, SLC11A2, SLC22A3, SLC25A4, STOML2

Column: 42003_2018_37_MOESM3_ESM.xls-Sheet1-Unnamed_97
Caption: of mitochondrial-regulating gene signatures from 58 pre-defined gene sets containing mitochondrial-associated genes (Supplementary Data **1**)  Supplementary Data 1
Genes (13): ATP5IF1, ATP5MC3, ATP6V1F, COX6A2, CYB5R3, EVA1B, H3C2, MRPS26, NDUFC1, SAMM50, SNRPF, TRAP1, UQCRFS1

Column: 42003_2018_37_MOESM3_ESM.xls-Sheet1-Unnamed_98
Caption: of mitochondrial-regulating gene signatures from 58 pre-defined gene sets containing mitochondrial-associated genes (Supplementary Data **1**)  Supplementary Data 1
Genes (13): ATP5F1C, ATP5PF, H4C1, HSF2BP, MTRFR, NDUFA10, NDUFS2, NME4, PPIF, PYCR1, SLC25A52, TOMM5, UQCR10

Column: 42003_2018_37_MOESM3_ESM.xls-Sheet1-Unnamed_99
Caption: of mitochondrial-regulating gene signatures from 58 pre-defined gene sets containing mitochondrial-associated genes (Supplementary Data **1**)  Supplementary Data 1
Genes (14): ATP5F1A, ATP5MG, CHCHD6, FDX2, H4C4, IDH2, IDH3B, LPIN1, NDUFS3, NDUFV1, RARS2, SLC22A3, SNRPF, TIMM44

Column: 42003_2018_37_MOESM3_ESM.xls-Sheet1-Unnamed_100
Caption: of mitochondrial-regulating gene signatures from 58 pre-defined gene sets containing mitochondrial-associated genes (Supplementary Data **1**)  Supplementary Data 1
Genes (14): ACO2, ATP5MF, CHCHD6, DYNLL1, FAM131B, H4C6, HADH, MOAP1, MRPS34, NDUFB2, NDUFB3, NDUFB9, SLC25A31, TOMM70

Column: 42003_2018_37_MOESM3_ESM.xls-Sheet1-Unnamed_101
Caption: of mitochondrial-regulating gene signatures from 58 pre-defined gene sets containing mitochondrial-associated genes (Supplementary Data **1**)  Supplementary Data 1
Genes (14): AIFM1, ATP5MGL, ECHS1, GDAP1, H4C12, HPR, IMMP1L, MAPK8IP1, MRPL40, NDUFA12, NDUFB9, SUPV3L1, TREM1, YWHAE

Column: 42003_2018_37_MOESM3_ESM.xls-Sheet1-Unnamed_102
Caption: of mitochondrial-regulating gene signatures from 58 pre-defined gene sets containing mitochondrial-associated genes (Supplementary Data **1**)  Supplementary Data 1
Genes (14): CP, DLAT, FECH, GFM1, H4C11, KIAA1549L, LETM2, NDUFB10, PI4K2A, PRDX5, PRIMPOL, PRKAA2, PTPMT1, TBCB

Column: 42003_2018_37_MOESM3_ESM.xls-Sheet1-Unnamed_103
Caption: of mitochondrial-regulating gene signatures from 58 pre-defined gene sets containing mitochondrial-associated genes (Supplementary Data **1**)  Supplementary Data 1
Genes (14): ABCB6, ACADSB, APOO, ATP5MC1, ATP5ME, CHCHD4, H4C3, MRPL19, MRPL2, MTIF2, RHOT2, SLC25A6, SQSTM1, YIPF1
